Paper: PMC6855187
Gene lists read by software from the paper's tables and supplementary files (Rummagene). Names were converted to human gene symbols, whatever the organism studied; row order is not kept.

Column: bmdcn-9-27.nxml--Gene_Id
Caption: in the RNA degradation pathway that exhibited significantly differential expression, which are shown in **Table 1**  List of upregulated genes in the mRNA degradation pathway following PPARα activation3’→5’ decayENSG00000120699ENSG00000075914ENSG00000171311ENSG00000112941ENSG00000039123ENSG00000171824ENSG00000135698ENSG00000111596ENSG00000088038ENSG00000204351ENSG000001986775’→3’ decayENSG00000038358ENSG00000114127
Genes (13): CNOT2 CNOT3 EDC4 EXOSC1 EXOSC10 EXOSC7 EXOSC8 MPHOSPH6 MTREX SKIC2 SKIC3 TENT4A XRN1
